Paper: PMC8262042
Gene lists read by software from the paper's tables and supplementary files (Rummagene). Names were converted to human gene symbols, whatever the organism studied; row order is not kept.

Column: 13018_2021_Article_2590.nxml--Gene_name
Caption: Expression levels of mRNA for HAS1, HAS**2**  List of genes and their specific primer sequencesHAS1HAS2HAS3HYAL1HYAL2KIAA1199GAPDH
Genes (7): HAS3 HAS2 GAPDH HYAL2 HAS1 HYAL1 CEMIP
